Paper: PMC8944141
Gene lists read by software from the paper's tables and supplementary files (Rummagene). Names were converted to human gene symbols, whatever the organism studied; row order is not kept.

Column: 13018_2022_Article_2970.nxml--Antibody_name
Caption: Chondrocytes were seeded onto 6-well plates at the density of **2**  Primary antibodies in Western blot assayPCNACyclin D1c-caspase 3MMP3MMP13Collagen IIRTN3GAPDH
Genes (5): GAPDH MMP13 MMP3 PCNA RTN3
